Source: Rummagene, which extracts columns of genes from supplementary tables. Genes are given as human symbols even where the study used another organism, and not in the table's order.

Genes (12): ACAT1, ALKBH8, ATM, C11orf65, CUL5, CWF19L2, ELMOD1, EXPH5, NPAT, POGLUT3, SLC35F2, SLN
Column: 10549_2016_4018_MOESM7_ESM.xlsx-eQTL_BC_241-Online_Resource_7a_11q22_3_eQTL_SNPs_from_BC241_breast_tumour_dataset
Caption: Supplementary material 7 (XLSX 180 kb)

Genes (13): ACAT1, ALKBH8, ATM, C11orf65, CWF19L2, DDX10, ELMOD1, EXPH5, NPAT, POGLUT3, RAB39A, SLC35F2, SLN
Column: 10549_2016_4018_MOESM7_ESM.xlsx-eQTL_BC765-Online_Resource_7b_11q22_3_eQTL_SNPs_from_BC765_breast_tumour_dataset
Caption: Supplementary material 7 (XLSX 180 kb)

Genes (7): ACAT1, ALKBH8, C11orf65, DDX10, EXPH5, POGLUT3, SLC35F2
Column: 10549_2016_4018_MOESM7_ESM.xlsx-eQTL_NB93-Online_Resource_7c_11q22_3_eQTL_SNPs_from_NB93_normal_breast_dataset
Caption: Supplementary material 7 (XLSX 180 kb)

Paper: PMC5222911
